Source: Rummagene, which extracts columns of genes from supplementary tables. Genes are given as human symbols even where the study used another organism, and not in the table's order.

Genes (5): ATP5PF, F2, F3, F5, F7
Column: v1.xml-TABLE_3-Generation

Paper: PMC12806987
